Paper: PMC9019898
Gene lists read by software from the paper's tables and supplementary files (Rummagene). Names were converted to human gene symbols, whatever the organism studied; row order is not kept.

Column: MOL2-16-1746-s004.xlsx-Sheet1-IFN_Gamma
Caption: immunity. A detailed gene list of the 25 gene sets is shown in Table **S2**  Table S2. Detailed gene list of the 25 immune‐related gene sets  Click here for additional data file
Genes (59): HLA-DRB1, HLA-DQA1, HLA-DQA2, PTAFR, OAS1, HLA-DPA1, HLA-F, SOCS1, GBP7, IRF6, FCGR1A, GBP4, IRF2, PTPN6, CIITA, HLA-A, OAS3, PML, JAK2, HLA-DPB1, PTPN2, CD44, JAK1, OAS2, IRF5, GBP6, STAT1, ICAM1, OASL, SP100, IRF8, HLA-C, VCAM1, CAMK2D, B2M, GBP1, IRF9, PIAS1, PRKCD, IRF1, IFNGR2, IRF4, IRF7, CAMK2A, IFNGR1, CAMK2B, IFNG, HLA-G, HLA-DRB5, NCAM1, SOCS3, GBP5, HLA-B, MT2A, HLA-DRB3, SUMO1, PTPN1, GBP2, IRF3

Column: MOL2-16-1746-s004.xlsx-Sheet1-Antigen_processing_and_presentation
Caption: immunity. A detailed gene list of the 25 gene sets is shown in Table **S2**  Table S2. Detailed gene list of the 25 immune‐related gene sets  Click here for additional data file
Genes (88): IFNA4, PSME3, KIR2DL3, TAP1, HLA-DQA2, HSPA6, CD8B, HLA-DMB, TAP2, IFNA6, HLA-G, IFNA2, KIR2DS5, RFXAP, IFNA16, HSPA2, HLA-E, HSP90AB1, KIR2DL4, KLRC2, CD4, HLA-A, KIR2DL5A, IFNA14, KIR3DL3, KIR2DL1, KIR2DL2, CTSL, IFNA7, CIITA, HLA-DQB1, HLA-DOA, HSPA4, IFNA17, CD74, CREB1, NFYB, KIR2DS4, KLRC3, KLRC1, HLA-DPB1, HLA-DRB4, KIR3DL1, HLA-DOB, RFXANK, PSME1, CD8A, KLRC4, CTSB, HLA-DPA1, HLA-DRB3, HLA-F, IFNA21, KIR3DL2, TAPBP, LGMN, NFYA, HSPA1B, KLRD1, HLA-DRB5, HLA-C, HLA-B, RFX5, IFNA1, HSPA1A, PSME2, HSPA1L, HLA-DRB1, HLA-DMA, HLA-DRA, CTSS, NFYC, B2M, KIR2DS3, HSPA8, LTA, IFNA5, IFNA13, IFNA10, HLA-DQA1, KIR2DS1, HSPA5, CALR, CANX, IFI30, HSP90AA1, PDIA3, IFNA8

Column: MOL2-16-1746-s004.xlsx-Sheet1-CTLA4_Signalling
Caption: immunity. A detailed gene list of the 25 gene sets is shown in Table **S2**  Table S2. Detailed gene list of the 25 immune‐related gene sets  Click here for additional data file
Genes (21): TRB, CD86, PIK3R1, CD3E, CD3G, PTPN11, TRA, CD80, GRB2, ICOSLG, IL2, LCK, CD28, ITK, ICOS, HLA-DRB1, HLA-DRA, CD247, CD3D, PIK3CA, CTLA4

Column: MOL2-16-1746-s004.xlsx-Sheet1-PDL1_Signalling
Caption: immunity. A detailed gene list of the 25 gene sets is shown in Table **S2**  Table S2. Detailed gene list of the 25 immune‐related gene sets  Click here for additional data file
Genes (18): CD4, PTPN6, CD3D, LCK, HLA-DRB3, HLA-DRB1, CSK, CD3E, HLA-DQA2, HLA-DPB1, PDCD1, HLA-DPA1, PDCD1LG2, CD247, HLA-DQA1, CD3G, HLA-DRB5, CD274

Column: MOL2-16-1746-s004.xlsx-Sheet1-Inflammatory_response_Up
Caption: immunity. A detailed gene list of the 25 gene sets is shown in Table **S2**  Table S2. Detailed gene list of the 25 immune‐related gene sets  Click here for additional data file
Genes (113): TNFRSF11A, PIK3CG, IDO1, IL18, VAMP7, CLOCK, CCL8, IL6, FCER1G, ZP3, CCL4, IL23A, FFAR2, FFAR3, C3, IL17RB, TLR9, IL17B, PTGER4, EDNRA, IL6ST, IL12B, ADORA2B, CCL1, IL15, CCL16, PDE2A, HYAL2, S100A9, FCER1A, TNFSF4, WNT5A, LTA, GPSM3, TNFSF11, ADAM8, CD28, TLR4, CCL3L3, F12, STAT5B, IL1B, IL2, AGER, XCL1, CCL5, CCL26, IL33, OSM, TLR7, MAPK13, CD6, PTGS2, TRPV4, TNF, PTGER3, TNIP1, TAC1, TNFRSF1A, JAK2, IL33R, ETS1, CX3CL1, NOD2, CCL13, SNX4, NPY5R, KLKB1, CNR1, SERPINE1, GPRC5B, IL21, CCL3L1, CDK19, VAMP8, CCL14, XCL2, IL17A, S100A8, CCL2, NLRP12, PLA2G2A, IL17RC, LPL, CREB3L3, CCL15, CCR2, OSMR, TNFSF18, CD47, FABP4, CCL23, PLA2G4A, IL17F, TLR3, CCL3, AGTR1, TLR2, CCL7, CCL11, S100A12, TLR10, ITGA2, CCR7, GBP5, PLA2G7, RPS19, CCL24, LBP, CCL18, IL17RA, CCL4L2, AGT

Column: MOL2-16-1746-s004.xlsx-Sheet1-Leukocyte_migration
Caption: immunity. A detailed gene list of the 25 gene sets is shown in Table **S2**  Table S2. Detailed gene list of the 25 immune‐related gene sets  Click here for additional data file
Genes (11): CX3CL1, LBP, ITGB2, S100A9, JAM3, CCL2, S100A8, SELE, ADAM8, FFAR2, PPBP

Column: MOL2-16-1746-s004.xlsx-Sheet1-Acute_inflammatory_response_Up
Caption: immunity. A detailed gene list of the 25 gene sets is shown in Table **S2**  Table S2. Detailed gene list of the 25 immune‐related gene sets  Click here for additional data file
Genes (28): OSM, FFAR2, KLKB1, PTGER3, ZP3, NPY5R, PTGS2, IL6, OSMR, IL6ST, CCR2, TAC1, FCER1A, FFAR3, TNFSF11, TNF, CCR7, CREB3L3, TNFRSF11A, IL1B, C3, CCL5, PLA2G4A, FCER1G, PIK3CG, F12, ADAM8, CNR1

Column: MOL2-16-1746-s004.xlsx-Sheet1-Chronic_inflammatory_response_Up
Caption: immunity. A detailed gene list of the 25 gene sets is shown in Table **S2**  Table S2. Detailed gene list of the 25 immune‐related gene sets  Click here for additional data file
Genes (11): IDO1, IL10, FOXP3, CX3CR1, CCL5, IL4, LTA, TNF, ADORA2B, TNFAIP3, CYP19A1

Column: MOL2-16-1746-s004.xlsx-Sheet1-Regulation_of_cytokine_production
Caption: immunity. A detailed gene list of the 25 gene sets is shown in Table **S2**  Table S2. Detailed gene list of the 25 immune‐related gene sets  Click here for additional data file
Genes (18): PER1, ZC3H12A, IL17B, CHID1, IL17RA, MAPK14, MEFV, IL17F, CUEDC2, LEP, GBP5, NOS2, CD6, NOD2, IL17RC, IL17A, GPSM3, APOD

Column: MOL2-16-1746-s004.xlsx-Sheet1-JAK_STAT_signalling
Caption: immunity. A detailed gene list of the 25 gene sets is shown in Table **S2**  Table S2. Detailed gene list of the 25 immune‐related gene sets  Click here for additional data file
Genes (87): TYK2, CCL7, TGFB1, LTB, OSMR, CXCL9, IL2RG, IL4R, TNFRSF1A, ITGA4, PF4, IL17RA, STAM2, CD44, MYD88, TNF, IL3RA, STAT2, ITGB3, PTPN11, MAP3K8, DNTT, CXCL13, IL17RB, SOCS3, CD9, REG1A, CBL, A2M, STAT1, ACVRL1, PTPN1, PTPN2, IRF1, IL6ST, FAS, GRB2, CNTFR, ACVR1B, IL9R, CSF1, IL10RB, PDGFC, HAX1, CXCL1, CXCL11, TLR2, PIK3R5, CRLF2, CD14, TNFRSF12A, IL2RA, SOCS1, PLA2G2A, CSF3R, IL12RB1, IL15RA, INHBE, HMOX1, IL13RA1, TNFRSF21, CSF2, IL7, STAT3, IL1B, PIM1, CD38, TNFRSF1B, EBI3, IL6, IL1R1, JUN, CXCL10, IFNGR1, CCR1, CSF2RB, IFNGR2, BAK1, CSF2RA, IRF9, IFNAR1, IL1R2, CXCL3, CD36, LTBR, LEPR, IL18R1

Column: MOL2-16-1746-s004.xlsx-Sheet1-IFN_Alpha
Caption: immunity. A detailed gene list of the 25 gene sets is shown in Table **S2**  Table S2. Detailed gene list of the 25 immune‐related gene sets  Click here for additional data file
Genes (97): PNPT1, NMI, DDX60, MX1, TRIM5, PARP14, HERC6, TRIM25, GMPR, GBP4, TRIM21, PSMB9, IFI27, EIF2AK2, DHX58, PROCR, TMEM140, C1S, BST2, IL7, LAMP3, UBA7, BATF2, CCRL2, PARP9, LPAR6, UBE2L6, CNP, PARP12, SLC25A28, IFI44, ISG20, NCOA7, RIPK2, RNF31, RSAD2, IRF7, LGALS3BP, PSMB8, IFI35, CD74, OAS1, PLSCR1, OASL, USP18, RTP4, CXCL11, PSME1, STAT2, TAP1, IL4R, EPSTI1, OGFR, TRAFD1, TXNIP, LY6E, NUB1, ELF1, WARS1, IRF1, IFITM3, IFITM1, IRF9, HLA-C, SAMD9L, IFIH1, IFIT2, PSMA3, LAP3, TRIM14, TDRD7, SAMD9, CXCL10, HELZ2, CMPK2, MOV10, CMTR1, CASP1, GBP2, CSF1, B2M, IL15, PSME2, TRIM26, TENT5A, SP110, CD47, SELL, IFI44L, CASP8, ADAR, ISG15, MVB12A, IFITM2, IFI30, IRF2, IFIT3

Column: MOL2-16-1746-s004.xlsx-Sheet1-Adaptive_immune_response
Caption: immunity. A detailed gene list of the 25 gene sets is shown in Table **S2**  Table S2. Detailed gene list of the 25 immune‐related gene sets  Click here for additional data file
Genes (257): CD74, NEDD4, TLR6, MBL2, HLA-DQB1, SLAMF1, HLA-DRB1, TNFRSF17, IL12B, EXOSC3, PTK2B, IFNA1, BTLA, CLEC4C, C3, CLU, RNF125, C1QC, TEC, UNC13D, EOMES, DCLRE1C, BTN3A1, C8G, VTCN1, JAK3, LY9, RNF19B, CRACR2A, CFI, LYN, LEF1, FGA, SLA2, C4B, IL2, IL18BP, LIME1, HAVCR2, GATA3, TFE3, CD8B, PRKCD, JAK2, IFNK, RORA, JAM3, CD6, MLH1, SH2D1A, FCAMR, FCER1G, SIT1, IFNA4, TAP1, IL4, LILRB5, UNC93B1, TGFB1, TRPM4, CADM1, C4BPA, CTSC, C1QA, CR1, TSC1, HMGB1, C4A, C1QBP, LILRB1, IRF7, CD209, EBI3, EMP2, SWAP70, CD40LG, PIK3CD, PAG1, HLA-DRB3, EXOSC6, CD4, C8B, MASP2, IFNB1, JAG1, BTNL8, NBN, HLA-E, TFEB, IFNA17, LILRA3, STAT6, LAX1, LAIR1, LILRB2, INPP5D, HLA-DRB4, C9, ERAP1, TXK, FCRL4, ITK, C1S, LILRA1, ICAM1, IFNA6, ZAP70, IL31RA, TNFRSF13B, KLHL6, CD84, C4BPB, TNFSF18, MEF2C, FYN, IFNA10, HMHB1, BCL3, CD27, IGL, EIF2AK4, C7, PRKCB, CD8A, IFNA7, LAT2, RIPK2, IL6, ALCAM, C8A, THEMIS, NLRP10, ERCC1, CXCL13, LIG4, CTSH, CLEC4D, RAB27A, SUSD4, SYK, IGLL1, BATF, IGLL5, TRAT1, PIK3CG, IFNW1, C5, IFNA21, SLAMF7, PRKD2, ADGRE1, HRAS, CD1A, LILRB3, FOXP3, SEMA4A, JCHAIN, CR2, SERPING1, CD55, CTLA4, CD79B, NFKB2, IFNA16, GNL1, TNFRSF11A, DLG1, CD7, BCL6, SH2D1B, IRF4, ORAI1, TNFRSF21, CAMK4, ZP3, AICDA, CD244, CLEC10A, MSH6, BTN3A2, FGB, ERAP2, CSK, SKAP1, TNFRSF13C, TRAF6, IL4R, RNF168, CLEC4M, BCL10, HLA-DRB5, IL13RA2, LILRB4, GCNT3, LILRA6, HSPD1, MSH2, C1R, ANXA1, C2, CD46, CD8B2, CTSL, ICOSLG, IFNA5, IFNA13, DENND1B, TAP2, KDM5D, CLEC6A, SLC11A1, LAMP3, C6, CD1B, IFNE, CD1E, EXO1, GAPT, RELB, BTN3A3, BTK, MICB, OTUB1, CD86, FAS, RAET1E, KLRC4-KLRK1, RFTN1, CRTAM, IL18, DBNL, IFNG, C1QB, CLEC4A, POU2F2, CD79A, RAG1, SLAMF6, CD1C, RORC, IL18R1, C3AR1, KLRK1, GPR183, TLR8, C1RL, CTSS, LAT, IFNA8, TLR4, ADAM17, RNF8, LILRA4, IFNA14, MICA, MYO1G, LILRA2

Column: MOL2-16-1746-s004.xlsx-Sheet1-Cytokine_production
Caption: immunity. A detailed gene list of the 25 gene sets is shown in Table **S2**  Table S2. Detailed gene list of the 25 immune‐related gene sets  Click here for additional data file
Genes (17): IL4, TREM1, CAMK4, SIRT1, HSPD1, CHGA, DLG1, MR1, DENND1B, GAS6, KIT, TLR2, SLAMF1, NOD2, CD55, SLC11A1, IL31RA

Column: MOL2-16-1746-s004.xlsx-Sheet1-Macrophage_activation
Caption: immunity. A detailed gene list of the 25 gene sets is shown in Table **S2**  Table S2. Detailed gene list of the 25 immune‐related gene sets  Click here for additional data file
Genes (11): SBNO2, HMGB1, ZAP70, CX3CR1, PRKCE, LBP, HAVCR2, TLR3, TICAM1, TYROBP, SYK

Column: MOL2-16-1746-s004.xlsx-Sheet1-Mastocytes_activation
Caption: immunity. A detailed gene list of the 25 gene sets is shown in Table **S2**  Table S2. Detailed gene list of the 25 immune‐related gene sets  Click here for additional data file
Genes (18): NR4A3, LAT2, CHGA, PIK3CG, SERPINB9, RASGRP1, PIK3CD, CPLX2, SPON2, LAT, MRGPRX2, PLA2G3, LYN, S100A13, MILR1, SNAP23, GATA2, KIT

Column: MOL2-16-1746-s004.xlsx-Sheet1-Myeloid_cells_activation
Caption: immunity. A detailed gene list of the 25 gene sets is shown in Table **S2**  Table S2. Detailed gene list of the 25 immune‐related gene sets  Click here for additional data file
Genes (41): ANXA3, SBNO2, VAMP7, MILR1, HAVCR2, MRGPRX2, TLR3, CPLX2, KIT, DOCK2, LAT2, PPBP, PYDC1, PI4K2A, LYN, PIK3CG, VAMP2, TICAM1, CCL3, S100A13, FCER1G, CHGA, SNAP23, SLAMF1, SYK, PLA2G3, CX3CR1, STXBP3, STXBP2, VAMP8, ZAP70, GATA2, RASGRP1, PIK3CD, HMGB1, TYROBP, LBP, LAT, PRKCE, NR4A3, PYCARD

Column: MOL2-16-1746-s004.xlsx-Sheet1-Natural_killers_mediated_immunity
Caption: immunity. A detailed gene list of the 25 gene sets is shown in Table **S2**  Table S2. Detailed gene list of the 25 immune‐related gene sets  Click here for additional data file
Genes (26): KLRD1, SLAMF7, MICA, ULBP1, PRDX1, UNC13D, VAMP2, ULBP2, CORO1A, MICB, KLRF2, ULBP3, RAB27A, CEBPG, RAET1G, PTPN6, TUBB, GZMB, KIR3DL1, VAMP7, RAET1L, TUBB4B, LYST, KLRC2, CLEC2A, RAET1E

Column: MOL2-16-1746-s004.xlsx-Sheet1-Cytokines_production_Immune_response
Caption: immunity. A detailed gene list of the 25 gene sets is shown in Table **S2**  Table S2. Detailed gene list of the 25 immune‐related gene sets  Click here for additional data file
Genes (30): CD74, TRAF2, CD36, SEMA7A, MAP3K7, MALT1, GATA3, NR4A3, PRKCZ, FFAR2, NLRP3, TRAF6, SASH3, FFAR3, TNFRSF14, FZD5, BCL10, B2M, SPON2, RSAD2, XCL1, HLA-A, GPRC5B, WNT5A, TRIM6, MIF, TLR4, F2RL1, FCER1G, TNFSF4

Column: MOL2-16-1746-s004.xlsx-Sheet1-Myeloid_leukocyte_cytokines_Immmune_response
Caption: immunity. A detailed gene list of the 25 gene sets is shown in Table **S2**  Table S2. Detailed gene list of the 25 immune‐related gene sets  Click here for additional data file
Genes (11): TLR4, MIF, SEMA7A, GPRC5B, NR4A3, FCER1G, CD74, SPON2, WNT5A, BCL10, CD36

Column: MOL2-16-1746-s004.xlsx-Sheet1-Regulation_of_Thelp_1_Immune_response
Caption: immunity. A detailed gene list of the 25 gene sets is shown in Table **S2**  Table S2. Detailed gene list of the 25 immune‐related gene sets  Click here for additional data file
Genes (15): IL23A, CCL19, CD80, IL23R, ANXA1, IL12B, HLX, IL12RB1, XCL1, SOCS5, NLRP10, IL27RA, CCR2, SLC11A1, RIPK2

Column: MOL2-16-1746-s004.xlsx-Sheet1-Regulation_of_Type_2_Immune_Response
Caption: immunity. A detailed gene list of the 25 gene sets is shown in Table **S2**  Table S2. Detailed gene list of the 25 immune‐related gene sets  Click here for additional data file
Genes (14): GATA3, TNFSF4, IDO1, RARA, PRKCZ, NOD2, CD86, IL4R, RSAD2, XCL1, IL33, IL6, CD74, NLRP3

Column: MOL2-16-1746-s004.xlsx-Sheet1-T_cell_medidated_Immunity
Caption: immunity. A detailed gene list of the 25 gene sets is shown in Table **S2**  Table S2. Detailed gene list of the 25 immune‐related gene sets  Click here for additional data file
Genes (28): SLAMF1, CTSC, IL4, CADM1, RAB27A, RFTN1, EMP2, BTN3A2, GNL1, FOXP3, ICAM1, KDM5D, BTN3A3, IL31RA, CTSH, CD55, DLG1, MICB, DENND1B, SLC11A1, CRTAM, MICA, GATA3, MYO1G, RAET1E, JAG1, CD46, CD8A

Column: MOL2-16-1746-s004.xlsx-Sheet1-Tolerance_Induction
Caption: immunity. A detailed gene list of the 25 gene sets is shown in Table **S2**  Table S2. Detailed gene list of the 25 immune‐related gene sets  Click here for additional data file
Genes (12): ICOS, FOXJ1, TGFB1, C3, LGALS9, C3AR1, LYN, TNFAIP3, HAVCR2, CCR4, FOXP3, ACOD1

Column: MOL2-16-1746-s004.xlsx-Sheet1-Immunoscore_signature
Caption: immunity. A detailed gene list of the 25 gene sets is shown in Table **S2**  Table S2. Detailed gene list of the 25 immune‐related gene sets  Click here for additional data file
Genes (11): STAT1, IRF1, GNLY, CXCL10, CXCL9, GZMA, PRF1, CCL5, GZMB, GZMH, IFNG

Column: MOL2-16-1746-s004.xlsx-Sheet1-MHC_Class_II
Caption: immunity. A detailed gene list of the 25 gene sets is shown in Table **S2**  Table S2. Detailed gene list of the 25 immune‐related gene sets  Click here for additional data file
Genes (7): HLA-DQA1, HLA-DRB1, HLA-DQB1, HLA-DPB1, HLA-DRB5, HLA-DPA1, HLA-DQB2
